Gene lists read by software from the paper's tables and supplementary files (Rummagene). Names were converted to human gene symbols, whatever the organism studied; row order is not kept.

Genes (1352): INTS6, IL18BP, KIAA1614, LHX1, GANC, ZMYND10, CDYL, FAM120C, EIPR1, SLC39A8, GADD45B, S100A11, KIF24, E2F2, TARS2, RFTN2, AMH, TMEM69, TRIM2, FZD6, ERCC6L2, COL11A2, TMEM106C, RHOT1, LOC102724200, CEP128, GNA12, CNIH2, SUCNR1, STAT1, CHRAC1, ASF1B, DOCK1, ECT2, TYSND1, RAD51, TBL3, TRIM37, SMPD2, NPY4R, TTK, FYB1, LARGE1, TIPE1, ATP8B3, TPD52, EXOC2, KLHDC9, SLC35D1, SYNE4, LRRC70, IDNK, ZBED11, H4C8, WARS1, DDX46, ZNF10, CFAP20DC, GUCY1A2, ENTPD5, RPP14, CSNK1E, PLK1, TICRR, SIPA1L1, ARHGAP6, CTNND1, COL4A2, ANKRD1, EIF2AK3, CUL7, COX18, ANKS1B, INCENP, UNC13C, TMBIM4, MRPL54, RANBP17, SPTLC3, GTF2E1, ZNF814, PIGP, ARSD, TASOR, MYL4, MASTL, IVL, PIK3R3, RB1, HMGN1, BIRC5, CYP2R1, CEMIP, TMEM198, CENPN, PANK1, RGP1, KIF15, CSE1L, NEIL3, ZFTRAF1, KCNG2, UBALD1, MPZ, RRM1, NCF2, RASA4, DNAH5, FAM53B, MSRA, TCF19, UNC5C, SLC35A5, IDI1, SLC45A4, ADCK2, SEC31B, TESMIN, CYB561D1, MT-ND3, LRRC7, E2F8, CCNB2, LCA5L, NHLRC3, TST, LPAR2, ARL1, MROH8, EXO1, NEMP1, MYH11, FANCB, SPMIP6, ACOT11, CDC6, ELAVL3, TFAP2A, RHOD, GLCCI1, PBXIP1, PTCHD4, SDK1, ZNF599, NKRF, CLDN3, SLC51B, APEH, ADGRF4, MGST1, DNAH6, PAQR4, SHC3, CKAP2L, ZNF233, SEMA5A, APOH, SVOP, FTCDNL1, H3C6, TMC3, RPTOR, ESCO2, FBLL1, PRIM1, TOPBP1, GPR37L1, MAPDA, SUV39H1, ZRANB2, KPNA1, MEIOC, TICAM2, CRYL1, NEMP2, ARF3, SLC23A3, GMPS, HLA-DOB, C5orf22, TUBE1, SLC22A11, TMA16, ARMCX5-GPRASP2, SPATA31F1, FOXM1, PGAM1, ABCA6, MBOAT1, ZKSCAN2, LRP8, AKIP1, VARS1, PRKRIP1, LRP11, MAP2K5, HEXIM2, NAPEPLD, USE1, IGFN1, RASSF8, PFKP, TTF2, SNRNP27, LFNG, CUX1, S100A14, SIM1, SHH, OXNAD1, CMIP, LEAP2, FGF12, MOCOS, PSMD9, LBP, ITK, NDUFC2, DTYMK, WDHD1, BUB1, MAPKAP1, DNAH1, PERM1, ARHGDIB, TIMM23B, PROK1, NEIL1, F8, CREB3L2, CEP57L1, FTO, AGO1, ZNF750, SMIM11, DZIP1, SLC25A11, NPC2, ATAD2, KIF11, OPN3, CEP104, UFL1, DSCAML1, DHX32, PXMP2, FAM209A, MAPK11, ZRANB3, C16orf90, DNAH17, LYPD6, ANKRD9, INTS2, CEP97, HLA-DMA, RSPH3, MST1R, RPL31, RPL27A, MTCL2, MTHFD1, KIAA1958, CEP55, ATP6V1E2, KIF20A, SPIDR, AMY2B, GPR173, GPR39, COL4A3, PIK3R4, CKAP2, SYNDIG1L, FANCI, BRIP1, ISG20, DR1, METTL21A, ZNF547, KAT7, APBB2, ZGLP1, RAP1GDS1, ARSB, SLPI, KIF4A, ARHGAP31, ISOC1, EGFR, EMSY, CD37, VDR, SYS1, KLB, TRPV1, CFAP221, DNMT1, NOP14, ELP6, NABP1, CEP57, NOS1AP, CCNE2, FAM111B, NFKBIA, NHSL1, TXNRD3, DTL, REG3A, TEF, PCCB, RBM33, IRF1, SHCBP1, SLC35A3, TTC14, L3HYPDH, LPIN3, NOP10, LRRK1, DNLZ, MBP, PTPN3, BEST3, LGALS4, B4GALT6, ZNF428, F3, AFF1, PROCA1, TSEN15, BCAS3, C2CD2L, IL18, MROH6, AGPAT3, SHROOM4, FRYL, ANKRD11, MZT1, CAND2, FAM184B, HLCS, NUTF2, RARRES2, AKIRIN1, PLA2G2D, LMF1, RAG1, GALNS, ANKRA2, NEK2, BORA, CKS1B, RPE, KLHL23, DPY19L4, CENPP, ZCCHC24, ARL6IP6, CAPS, THOP1, CTSO, ANKRD50, NOMO3, ANKRD10, C6orf52, ACAD11, YPEL4, GTPBP1, CSPG4, CSKMT, PDE5A, CDCA2, TMEM117, WDR72, MCCC1, CARD16, ANGPT1, PLEKHB1, AHNAK2, UNC13A, DSCC1, TMEM81, PCP2, RRP12, NFU1, PARG, RPS19BP1, DHRS11, KRT81, LRRC4B, HACD1, NSG1, B4GALT2, NCAPG, APOL2, PLAAT4, ZNG1B, DCLRE1B, TMEM87B, RMI2, TMPO, UQCR11, CENPW, PTK2B, WWOX, ESPL1, GALNT18, HYAL3, RUBCNL, FAM174C, TFDP1, DSN1, TACC2, TGM1, GTF2IRD2B, ST3GAL6, RAB14, CHAF1A, SLC10A2, ACAD10, TTC9C, ENTR1, CEBPD, HSD11B1L, CCDC92, CXCL8, IL6, TMEM107, SLC16A13, DIPK2A, TEX9, SLC5A10, ORAI1, KIF5A, PARP10, ANP32E, MAGI2, IMPDH2, FDPS, SPA17, GAL3ST4, GLE1, ETFA, ABHD12B, GSG1, TBL1X, SLC6A13, AVIL, CABLES2, CEL, SKA3, WASHC4, AACS, BRCA2, ZSWIM5, ZNF605, RPS9, FAHD2A, CEP295NL, TPM4, ARHGEF9, NLGN3, AOX1, TMOD4, GON7, CDH24, PTGES, CRYGS, MYO19, LRR1, HHAT, TENM4, KCNB1, SLC35F3, SLC66A3, GPHN, TIPIN, RCOR2, TP53INP1, ZCCHC14, AGER, MRPS18B, TMEM88, TMPRSS11F, GINS2, BARD1, DDB2, LMNB1, CAT, LOC728743, FAM222A, TRAPPC9, CCZ1B, FAM120B, CTSK, GREB1, ACCS, CAMSAP1, L2HGDH, COX11, PAQR6, ANXA3, SEMA4A, HAS1, ANXA9, CYTH2, LPAR1, SPDYE17, RALGDS, UGT8, ATP10A, AGXT2, HADH, PRKAR1B, ARL8A, RNF135, CLYBL, KIF5C, B3GALT5, ADAM20, SLC9A5, ATG4D, TAF2, SERPIND1, NIPAL2, MBLAC2, ADSL, CYP4V2, ABHD15, RINL, MDC1, NMD3, ZMIZ1, STAC3, LRATD2, CDCA5, NEK6, CYP1B1, BNIPL, LSMEM1, PFKFB2, FANCG, PDXK, SHFL, FOXD4L1, HSP90B1, DCDC2, SPINK1, MPG, SOD2, TMEM143, TAS2R5, LPCAT1, CFAP298, CYB5D2, CD79A, PGP, PIBF1, LMO3, IL34, EFCAB7, TRMT9B, TRAPPC5, FOSB, IFITM2, SLFN11, GINS4, CARF, ITFG1, FAM20C, MLH1, ZXDC, IL12RB2, CYB561A3, CREBRF, ASCC1, PRSS37, ERO1A, TPPP3, QTGAL, ADGRA3, GNB1L, CCDC198, ERCC6L, TRA2B, PRRG4, CAMK2D, RBBP6, NXN, GPR18, NPIPB9, TNXB, QRICH2, ASB14, PHKG1, FAM209B, CXCR6, PCDH12, BUB1B, DIAPH3, AMACR, NEURL1B, RNASE7, TBC1D8B, MAPT, INPP5A, ETHE1, SDCCAG8, HSPA4L, TNFSF13, FAAP24, HOXC8, LASP1NB, DBNDD1, ZNF217, RNASE13, SLC68A1, LDLRAD4, SHMT1, SPX, MCMDC2, ICMT, ANLN, TRIP11, GOLT1A, SMC1A, ERGIC2, MGMT, SCARF1, ASB7, CYP4B1, CFAP119, VN1R1, PLBD2, TSHZ3, HPX, CXCL1, WDFY3, RGL4, LIPT2, IFT140, ANKRD61, KIAA1328, LACTB2, RAD51AP1, TPMT, ORC1, SPDL1, SLC25A34, HIPK2, SELL, FNDC5, WWC3, MBTPS2, DNAJC27, IL18RAP, TRAPPC12, XTBD1, COQ2, KCNAB2, SLC25A4, IRF2BPL, CIITA, SMPD4, VRK1, PLA1A, ZNF611, FBLN7, CPED1, RHOBTB1, ITGA6, GNRH1, TOLLIP, RPL23, ZDHHC2, DEXI, ARX, CCDC116, IFIT3, ZNF318, RPS19, STS, VANGL1, ARPIN, LNPK, SYT15, TMEM50B, ING1, TTYH2, DYNC2LI1, AGO2, FBXO5, NTRK1, CENPI, PCSK1, SETDB2, DEPDC1, OBSL1, ZNF738, TBC1D14, MYBPH, INTS8, ZNF280B, RNF167, PRIMPOL, NR1H2, ANKRD13C, FIG4, LMNTD2, NUF2, SAP130, C10orf67, TMEM254, WDR90, SPTSSA, ODAPH, SLC9D1, RPL13A, PREX1, XPNPEP3, SC5D, PSORS1C1, RPH3AL, CUEDC1, ELMOD2, C6orf62, GOT1, PCBP1, MRTFB, MLLT1, PBLD, TBC1D5, ARHGAP12, KCNN3, PIGX, MTBP, MTMR4, MED21, ZNF843, PEX7, SNAPC3, RMDN1, USP13, DES, XRN1, EFCAB6, ZFTA, SAT1, ALG10, BEND7, PDIA4, RNASEH2C, LCAT, THY1, ZDHHC11, COMT, HUS1B, NYAP1, FBXL18, STIL, SP140, ZNF296, CHRNE, IRF7, IPO13, SBK2, SETBP1, SPDYE12, TBC1D22A, KIF23, TMEM62, CISD3, LGALSL, FBXO32, PSD3, RNF144A, CASP1, FGF8, RSPH14, FEM1A, SPRED3, KIAA1755, EMP1, PRR7, SEMA6C, SGO2, DCAF11, ACAT2, CPT1C, MUC16, RBMX, FOXD4, MTMR3, RACGAP1, KCNV2, RPL22, DNAJC10, ZNF276, MRM1, ELAVL1, C21orf58, ANKRD7, RSKR, PPID, MIF4GD, PGLS, GDF9, PKD1L1, LRRC56, PBK, CYP2E1, SEPTIN9, IFT81, HTRA3, GCNA, RFC5, PRKCA, TUBGCP2, ZNF396, ZNF493, C16orf95, ABI2, ARHGEF39, DEPDC4, MEIS2, MPHOSPH9, SOCS2, PNN, TKFC, RPS18, CTSD, KIAA0586, IL23A, KNL1, INO80E, DPH6, TBCK, JPH4, PACS2, ENDOG, ZNF451, RNF26, PLCB2, RIMS2, FOXJ2, BRI3BP, KNTC1, LMO7, CLDN15, ELOA2, NCAPD2, CEP76, ADM5, NSMCE4A, MMS22L, POLE, TNFAIP3, COPB2, LGALS9B, PRSS53, SSTR2, TRMT61A, TACO1, SLC12A7, NEK4, SHANK2, YJEFN3, MYOZ3, UBR5, MAGI1, VWA8, REEP4, PRDM6, CTSA, RFX5, LIN7A, AKR7A2, F12, FBXO15, PPP1R15A, PLK4, CEACAM19, MT-ND4, DLGAP5, IL4, PRKAR2B, GOLM2, SDCBP2, HPCA, AGL, TMPRSS6, ST3GAL3, KLHL35, ATP7B, PHTF1, IRAK4, FHIP1B, CKM, HDAC10, LIME1, SAMM50, ZMYM3, H2AC6, EDC4, AP5M1, GPR45, ZYG11B, DDX59, PISD, CENPH, GPATCH8, NXNL2, MROH2A, FIRRM, ERCC4, BLACAT1, FBXO4, CHST14, STEAP1, ERFL, GALK1, PXDC1, CPT2, TXNDC11, TULP4, YY2, UGGT2, PWWP3A, MAK, HMGCR, TKTL2, TBX19, TCF25, DNASE1, TTC7B, MRPL1, UBAC2, ZC3H6, CDYL2, BIK, NEK9, TUBGCP5, PPM1H, ZNF93, RPS11, SLC36A4, SAP30, SGCE, KISS1, PTDSS2, AQP9, PCNX3, KIF14, FBXO36, EHHADH, HLA-DPA1, SLC37A1, IDH2, RTN4IP1, LMO1, ITGB2, ATAD1, HHIPL2, TEPSIN, SRBD1, BCDIN3D, LHPP, DAPK2, UCHL3, ZNF385C, VLDLR, KPTN, ZNF160, NMRAL1, MUC3A, BMP8B, PCNX1, ITGB3BP, ALKBH3, C9orf40, CELF5, ETFBKMT, IL11RA, ALMS1, LIPC, NCBP1, RNF212B, LAT, RPS15A, GUCD1, EBI3, PROB1, FBLIM1, CCDC74B, UGT1A6, RSU1, SESN2, CDC7, SMAD9, HUWE1, SEPTIN4, CA5B, SHTN1, ADAT1, MAPRE1, LOC102724023, TSPAN32, LAGE3, RPL10, ZDHHC9, POC1A, EFR3A, RFC4, OAS3, TCTA, TPX2, LOC112694756, TUBA3D, FARP1, CA2, ALOX5, MT2A, SPC25, FAABTP, SNTB1, PHF7, SCRG1, BMP8A, POFUT1, NOX1, RPS10, TBCD, PKDREJ, DIP2C, BRCA1, KDM8, ST7L, HMMR, CATSPERE, ITGAD, HERC1, SIRT6, HDAC7, RFXAP, BTBD2, KLHDC2, RCAN1, RRH, FAM228B, FANCM, ZNF367, JUP, SLC25A51, PDP1, CNN1, SLC49A4, FOLR3, ZNF619, DNAAF5, NUTM2G, CNTNAP3, RCN2, PHKB, ALG10B, CD59, CCL20, NAA35, VMA22, CFAP157, TFB1M, MARVELD1, UNC5A, HPS1, DUSP22, RSAD1, RAB36, DBF4, SLC37A2, TRMT1L, FRMD8, ZDHHC14, ASPM, GMDS, BTG3, NUDT8, TCAP, FGFR3, ISM1, DNA2, SND1, MYT1, TMX4, PLAT, KCNE3, NUP214, USF1, ITGA10, C2orf66, NT5M, CHCHD6, RPL18A, SDC1, LGALS9, ZHX2, ABTB1, BCL2A1, MCTS1, AGAP1, ETAA1, EDRF1, MAGOHB, CALB1, GRHPR, SSX2IP, EMP3, EFCAB13, TDP1, WDR24, CHSY3, GPC6, OSGIN2, HMGB3, STX4, KIF18A, HDAC4, AMZ2, ABCD3, SUZ12, HRCT1, PRPF31, MBOAT7, POPDC2, TRAPPC6B, STAU2, SLC13A4, HMOX2, SPON1, PRKN, FKBP3, SYCE2, HDIP1, SPECC1L, SACM1L, RBM43, MFAP5, PLLP, CFP, ZNF684, TMEM17, ACTL6A, PIGK, SCN9A, PDCD6IP, PGM1, ANGPT2, RPA3, INPP4A, ZNF266, DCST1, PRG2, ATG2B, ZHX3, MCM4, APCDD1L, BCL2L10, PLA2G4C, CAMK2A, RWDD4, DYNC1LI1, SATB2, TTC5, THTPA, ADAM21, CPA4, VPS52, ANKRD39, PLPPR3, CMTM2, CPA5, STAT5B, ZDHHC17, ZNF224, SLC6A6, ACTMAP, PTGR2, LRRC37A, PASK, SLC30A9, OLFML2B, ANKS1A, SPATA4, KCND1, RMI1, SPIN4, CILP2, SASS6, ASIC1, NCOA4, RASGRF2, FOXN3, MYO1G, CCDC74A, TMEM74, REV3L, B3GALNT2, SSR3, PEX12, MAP3K21, PGGHG, PCIF1, MIMS2, UBAP1L, MCM10, THOC6, NPIPB11, KCNIP2, NCKAP1L, RASA4B, CBR4, PSAT1, METTL4, SLCO5A1, MSI2, NRXN2, GUCA1B, TTC3, CHMP3, MKI67, TIMMDC1, TBC1D16, POU2F2, SGSM1, COL8A2, NCAPG2, CD74, ROS1, FHL2, EP400, UQCR10, MINPP1, STXBP4, DCAF10, NAV2, MTR, TMEM184B, SLC9A4, FOXD4L4, RALBP1, LRIT3, KRT7, ADAT3, ANKRD55, PROSER3, TAS2R4, NDFIP2, SLC39A10, NPIPB12, CPSF2, HNRNPA2B1, CD5L, DDX5, BTBD18, SGPP2, CEACAM1, PLCD4, PIGN, DARS2, MUC19, CCDC15, FAM131B, FCER1G, KIF5B, COX16, SPDYE3, NT5DC1, KIAA0232, C8orf82, ANKDD1A, EXOSC8, COL16A1, KLHL29, RBM14, NUP155, OARD1, FPR1, MAD2L1, ATP11A, ALG8, PRC1, FYB2, FGF18, PCDHGB7, DHX30, ADAM12, GMNN, TRIM8, GPR78, CENPA, ERLIN2, SPOCD1, PSMD1, TAFA3, KCNC4, BGLAP, CIP2A, FUS, TEX2, KLHL24, AP1B1, TMEM269, SNX2, TTC32, KICS2, NPIPB6, RPL13, ATAD5, BORCS5, WNT8B, CIT, KRT86, DDX49, ZNF487, MICAL1, HPCAL1, FOXD4L3, PEA15, EHD4, MFHAS1, MICOS10, FBXW9, KNSTRN, ECI1, CPAP, LPIN2, TBC1D19, KLHL4, CFAP53, CNTLN, SLC10A5, TMX2, ZDHHC3, HSPH1, GDF7, RUSC2, DNAJB2, NUDT22, QRSL1, SYNE2, TSHB
Column: 41467_2024_52507_MOESM4_ESM.xlsx-MS023_v_DMSO-Supplementary_Data_1a_-_Significant_Differentially_Expressed_Genes_MS023_vs_DMSO

Genes (1193): BCLAF1, SBK1, AEBP2, PPCDC, MOK, UBXN7, DET1, PTGES3, NUP37, FAAP100, TRPM8, ZNF292, GPR78, APBB2, D2HGDH, CHRNB1, LPAR2, RAB12, CTSA, IL32, ALKBH4, TAB1, SH2B3, PELO, ZNF750, CDT1, AKR1B1, ZNF319, ERI1, MXRA8, MTG2, PPP4C, GRHPR, GSTCD, HPX, CTSD, CILP2, ZUP1, WDR33, REEP5, SLC25A44, NDUFA13, MYOZ3, CAVIN1, TOM1L2, IREB2, UHRF2, PPIH, CPAP, OXTR, SEC23IP, EXOC5, DMAC2L, DPM1, LAMC1, GNS, ATG13, HIGD2A, CKAP5, PIP4K2B, PLA2G4C, OGT, H2AC6, MORF4L1, FANCL, APOL6, RNPS1, ZNF749, LGSN, RAPGEF4, GIGYF1, MIDN, SPRED1, DAZAP1, KIF20A, RAB38, INPPL1, TRIM6, CLK3, TRIP11, NDEL1, HNRNPR, SLC66A2, TRMT11, TRIM5, APTX, FDPS, SMG9, EFR3A, TUSC2, ASNS, PTDSS1, BECN1, PXMP2, BASP1, SELPLG, TAPBP, ST3GAL6, GASK1B, LYRM7, PPP1R15A, IL7R, RAB11FIP5, PKNOX1, TGFA, PHKB, RTCA, FAXDC2, PLEKHB1, UNC5C, TMEM9, CFAP65, PAQR6, ATOSA, CPOX, BICD1, C6orf163, EXT2, UTP23, CLSPN, DNA2, PROS1, CHTF18, ALDH5A1, USP25, STIL, WDR62, ZNF587, MRPL54, NOSIP, CCDC107, NFU1, PTK7, SKA3, ANKRD61, DISP3, TAF11, AMDHD2, ABCC5, UBAC1, POC5, ZNF138, FANCD2, DAB2, PHF10, BMPR1B, DUSP18, RPA1, HACD3, ZNF618, BRI3BP, SNX21, SLC37A3, KCNV2, SLC22A1, SNRPG, LUM, ATP6V1C1, TTI2, FHIP1A, TRIM25, MTX3, FAM222B, PDE4D, VAT1, ALG14, MDGA1, TFB1M, ACVR2A, ERCC6, BCL2L2, WDR73, ABHD11, CENPH, TLNRD1, LOC124902694, CRP, NCOA4, CERK, ABTB1, SEMA5A, USP2, TAOK2, ANKRD27, S1PR1, WNT7B, ABCF1, THNSL1, ARHGAP21, VGLL4, PCCA, EDNRB, LRR1, ASXL1, SCD, ADGRA2, EZH2, HADHB, ZNF675, OSBPL11, SLC12A9, ARFRP1, VCAM1, ZNF592, DNAH7, STAT1, TMC7, CDK19, FBXO25, TMED2, HSD17B7, TBL1X, MYO5A, KIF18A, DDX50, ERCC6L, GMNN, XPNPEP3, PDIA6, CHSY1, MVB12B, SASS6, TXNRD1, BAMBI, NAP1L4, RNF38, ANAPC13, GINM1, PRELID1, SLC22A5, GBA1, MAF, NUF2, NOC3L, TBC1D4, ETFRF1, SF3A2, CCNC, ATAD5, NAPB, ATP1B3, ZNF10, COBLL1, MON1A, SYNGAP1, HDAC9, ZNF616, PDIA4, MELK, MGAT5, SYT7, CMSS1, NXT1, CNIH1, PRNP, PLPP6, RAB11FIP3, LRRC4B, TEAD3, SMAD2, MIB1, MIMS2, RAB20, MREG, TFEC, PBXIP1, TMEM106A, TUBGCP3, TENM4, GCC1, MANEA, ITPK1, SMIM8, ANKRD13A, GRIN3A, HMGB1, TRIM27, ZFP2, C15orf40, LCA5L, CFAP97, TM2D1, ATG14, SEC16B, DAPK2, MTMR14, PLOD3, MIOX, SAMD14, GLOD4, NDC1, GRPEL2, ELFN1, POLR3A, CCL2, CEBPZOS, CERS2, SLC30A1, PWWP3A, FITM2, IMMP2L, ARSB, JRK, IRF2BPL, FRMPD3, ZNF160, TAF1D, ZNF491, ANXA11, RAB37, SLC5A2, HES1, FOXM1, MMACHC, ARL2, NFKBIZ, PRMT1, NPRL3, RPS6KB2, MBNL1, SOD2, CEP290, SEPHS2, TTLL1, SLC39A3, SFXN4, MEX3D, PTPRU, SAMD15, ZBTB11, DOCK1, NRTN, LRRC37A3, BMP8B, NINJ1, TSPYL4, BIK, GNPTG, SGCE, NUAK1, PHC3, TTC9C, LIPC, MOSPD1, CNPPD1, BACE1, SLC49A4, KIF14, FBXO38, MTRES1, REEP4, HMGXB4, PYROXD1, TANGO6, BRCC3, TMEM54, EHD1, AFTPH, GADD45GIP1, ZCCHC8, C1orf54, ALDH2, PADI3, FAM43A, HELLS, TOMM40L, SLC6A12, MAX, ZFC3H1, DKC1, TM4SF1, KIF4A, BMAL2, MAFG, GPATCH2L, ZNF90, CFL1, CDYL2, SPEF1, APC2, DHX32, NCR3LG1, ARAF, NEMP1, FOXN2, CCS, PRSS35, ITGA2B, WASF1, ASCC1, MYL9, UQCRQ, NAB2, SYNE4, CBY1, ARID3B, TTLL5, C6orf89, DCAF1, C1orf116, ZNF714, PPP4R3A, MRPL1, RAB22A, MAMDC2, PTPN3, SLC23A3, DPYSL3, ZNF630, HABP4, CRTC1, DAW1, TATDN3, EXOC8, SRP14, ENDOV, JUNB, SLC25A51, EEF1AKMT2, SEC14L1, ATP6V0E1, FASTKD4, ABCC11, TAX1BP1, PSME1, ETV3, PHKA2, FAM151A, SOCS4, BCAT1, ACADM, COX7A2L, HSD17B12, KIF24, MT1F, COL11A2, ROPN1L, MESD, BBS2, ALKBH5, ANKRD12, CEP76, NCAPD2, RAD51AP1, RALGDS, IFNGR2, SPIN1, SNRPA1, MDC1, ARHGEF39, CYS1, CEP41, APOBEC3F, KATNAL1, MLLT1, ELP5, CREBZF, MB21D2, CXCL8, GLTP, SAE1, RSPH1, ZXDB, HTATIP2, SYS1, ERGIC2, HILPDA, TRA2B, PLEKHA4, SNX6, CHMP1B, L3HYPDH, EPB41L2, PLP2, GGPS1, HSP90AA1, NFYC, OTUD3, CEP295NL, TOMM20, FTSJ1, ATPSCKMT, ARK2C, BLCAP, TFDP1, MAPK13, SUMF1, LMF1, TRIM45, CFAP68, HNRNPDL, TRAIP, ZNF784, AOC3, ZNF121, NATD1, KIFAP3, BRI3, ENGASE, IMMT, OMA1, TICAM1, SLC38A6, ATOSB, ZNF611, TMT1B, SNN, UMAD1, RBM15, PRPF39, SNAP23, ZNF764, ME1, DNAJB12, CSAD, MTA3, PRDX5, DPAGT1, ZNF18, TBCCD1, LIPT2, SPG21, FBXO7, PRC1, PLEKHB2, TAGLN2, CDK2, RNGTT, HIPK1, POLDIP2, GRAMD2A, PSD3, FILIP1L, LSM11, FAM120C, PIGZ, BHLHE41, C9orf153, TMBIM4, TBC1D22B, RELT, FANCM, LFNG, CETN2, NAV2, HSD11B1L, CENPF, CEBPG, AURKB, ANLN, PCED1B, SLC41A2, WWTR1, METTL4, TBC1D22A, AXL, MTFR2, GOLGA4, ZBTB33, SLC25A43, BTBD2, HOGA1, ACER2, HYOU1, ITGA10, FANCG, MKI67, GRIN2C, LSM14A, TSPAN31, CNBP, GID4, TMF1, SERPINH1, MMP9, NEIL2, KAT2B, CLEC4E, KLHL12, LDLRAD2, APAF1, SLC44A4, SH3BGRL, PSKH1, KNL1, C5orf22, SLC25A24, HDGF, AGO4, CAPRIN2, ERMAP, PAPPA2, RNF185, CRBN, H3-3A, TEX29, ZFTRAF1, CIP2A, QTMAN, CEP295, SLC35F5, TICRR, RO60, CFAP20DC, HSPD1, MTMR2, SLC7A11, SHLD2, DTYMK, FAM114A2, FAM171A2, SDSL, ERO1A, TRAPPC2B, SMIM24, BORA, SRPRB, COG5, MMD, ATAD1, BUD13, HACD2, LMBR1, CD59, CYB5R5, MEX3C, MZT1, SCN9A, LBHD1, ZNF19, TXNRD2, FAM120B, VPS51, ANKMY2, TDP1, PDXDC1, BFSP1, ZNHIT1, PRR16, ZNF821, RBM23, CCNB1, RAVER1, PLAGL1, ACSM2B, SLFN5, PTX3, NR2F2, BPHL, OPTN, DNAI3, TIGD6, INTS2, MAPKBP1, TMC3, MYLK4, TPP1, DENND4A, UBE2Z, ZDHHC4, FOSB, BAIAP3, SPC25, SEMA4C, RACGAP1, AIDA, HAUS6, SUCLG1, HPS3, FAM20B, AFDN, CCNT1, HMGN4, KCNIP2, ZFP36L1, CYP2J2, FAS, KDM1B, NT5DC3, TOPBP1, APBB1, SLC33A2, CCNY, ARID4B, PSMD9, ACLY, ADPGK, SLC15A4, TINF2, CD74, CSTPP1, RTKN, GCNA, TAS2R5, GOPC, NTM, DYNLT1, SPATA13, SIAE, NEDD1, GPRASP2, SNX8, HSF2, HAPSTR1, DNHD1, UBB, CHTF8, ZNF24, TMC6, ID3, ADGRL2, ARHGAP29, TMEM87A, STK11IP, TRAF3, FNBP4, FAAH, ALOX12, CCDC157, ETNK2, PCBP4, H4C8, ARL6IP6, ZNF391, FBXO46, PDP2, FUBP1, MORN2, FAM217B, DBF4, ITGA7, SPATA20, LUZP1, TMEM177, USP10, GNB1L, CFHR1, HNRNPF, IARS1, SFXN5, CNOT3, ZNF761, IFTAP, GPALPP1, SRXN1, MEF2A, CLCN5, CSF1, NPIPB4, MAPK14, ANKRD39, ECI2, DYNLT2B, UBAP1L, BUB3, DRC3, LYRM1, TNRC6C, PIBF1, MSANTD7, TCTN1, OTOG, HS1BP3, RRM1, SMIM13, OXCT2, TTC16, HNRNPA2B1, TBL3, PCBP1, ALG12, ZNF771, DDX49, LYAR, BIRC3, KIF5B, NHLRC2, CILK1, ERMARD, GUSB, COL7A1, GPNMB, ZBTB18, DIS3, CRTAP, BRCA2, STIM1, TCEANC, ATL3, ZMYM5, NUP62, SLC25A16, CALU, RAD9B, PARP4, ULK1, UGT8, KIF23, SKA1, ZNF451, QKI, ZNF700, SGSH, FAM53A, CCDC80, DCLRE1C, MED20, SND1, PANK3, GTF2H5, CKAP2, TNFAIP1, P4HA1, ATE1, FBXW11, POLG, DUSP5, TEP1, NAGPA, ARMCX5-GPRASP2, SPATC1L, BUB1, HSP90AB1, DOHH, FIGNL1, MIS18BP1, MED23, ADAM21, FBXO5, RPP25L, GXYLT1, ABCB1, HEXA, TTF2, SLC25A36, NUP58, FBXL2, PISD, CACFD1, LRRK1, DYNC2I1, ORAI3, PDE10A, RUFY2, ATG101, RPRD1B, RMND5A, TXNDC5, KCTD7, CEMIP, IBTK, DNM3, CLASP2, STEAP1, TTK, SGPL1, RRM2B, OTULIN, ZNF680, CRYGS, HSPE1, RARS1, HNRNPL, PXYLP1, FOXA1, EPB41L1, TNFRSF10D, OAS3, HMGB3, RNF26, DHX36, GLIPR2, DDIT4, SEC63, MBOAT2, TCTN2, POFUT1, ENTPD6, FBXO15, TIPE1, MTBP, WARS1, PARPBP, PGM1, COX7C, ARL8B, CRLS1, SLC38A2, CCDC57, SUDS3, EPB41L5, TNFSF15, SEPTIN2, PLBD2, PRKAA2, QTRT1, PAG1, SRD5A3, P4HA2, RBM33, CRYAB, TSPAN6, SUV39H1, ARID5B, BUB1B, NPIPB12, CCNG1, NUDCD1, PTRH2, NECAP1, MAP1LC3B, EIF2B4, WASF2, PDCD5, TCF19, ASB1, FBXO27, BCORL1, GJB1, ATG5, KICS2, NREP, KIDINS220, PFDN1, SF3B2, IL17D, IFT22, LPAR4, PGM3, CSTF1, PIGT, PPP1R12C, CSNK1G2, GPR153, WSB2, ERBB2, MTCH1, AFF4, ZFYVE9, PTH1R, PRPS2, MTERF2, SMPD2, TAF6, NFKB1, CATSPER2, CSGALNACT1, FAM76B, COQ7, CCDC71, ZWILCH, MCRIP2, NCAPG2, VPS37C, IWS1, MYO15B, EIF2AK1, MAPK6, MAD2L1BP, MRRF, ENTPD4, DEPDC1B, UBE2J1, ARGLU1, EMID1, DIAPH1, CSDE1, RDH10, USP32, POLR3D, USP1, CKS1B, ZSCAN26, MFAP3, JPH1, AOC2, SPOPL, NTNG1, TRAPPC2L, PSEN1, RBM3, COMMD9, NPIPB2, AP1G1, ATXN7L3B, PTMS, PRPF4, LYSMD4, MECP2, TAF7, SMIM17, SUPT16H, BPGM, PDCD7, KIF20B, YWHAE, TCP1, HMGN1, DNAJC10, IGBP1, TSNAXIP1, MATN3, GMPS, TSNAX, STARD13, ASPM, CFAP251, PRKCA, SAT2, C6orf120, MMS19, SLC38A10, MASTL, ARHGEF2, UQCC6, SUSD1, FBXO9, CNOT8, LRP2BP, KIF3B, PRKCH, NEK5, KCNJ13, GLE1, OCRL, ADGRG2, TGFB3, C1orf53, MTIF2, NFX1, TGDS, TADA3, RCAN1, ELOA2, PPP1R15B, KNTC1, MIS18A, HAUS8, IZUMO4, RBAK, EDRF1, RIT1, TLE1, KLF6, COQ6, YIPF1, WDR86, SPPL2B, INCENP, ARMC8, TAF1A, DQX1, SLC35G1, ATP6V1F, SYNGR1, PSAT1, FMR1, YOD1, USP43, PCMT1, ZNF696, KLHL27, FARP2, NIF3L1, EPN3, NUDT16, ABHD17A, PRIM1, TRAF7, ENO4, TULP3, LYSMD3, ZNF507, PDE11A, TRPM4, ZNF627, FEM1B, HIRIP3, SAMD4B, ECT2, SLC36A4, TSTD2, TNIP1, CDCA2, NUTM2A, GTSE1, ETHE1, MED14, LRGUK, RLIG1, VEGFA, GMIP, ZBED11, GALNT11, SULT1B1, COMMD7, ABCB6, MINDY2, MRPL18, ARG2, NLRC5, ARHGEF1, EPRS1, ZNF598, PIKFYVE, ZNF808, TMEM86A, ATP6V1C2, WDSUB1, ZNF709, WDHD1, RASGRF2, ORC3, NABP2, GCLM, PLXNA1, FPGT, ORC1, GPR180, IL15RA, CUBN, RNF111, SRCIN1, KIF9, SMU1, EDC4, EIF5AL1, SLC29A1, FAM219B, YJEFN3, SLC35D2, SNX24, PPP3R1, NAPG, DLD, ZBED4, CDCA5, SDAD1, EVI5L, PARG, CFAP36, LDB3, INSIG1, C21orf58, ZNF862, SYT15, TGFB2, KIF16B, SLC68A1, PSMA2, COPS8, ZDHHC2, PRR7, VANGL1, AICDA, QTRT2, WDR5, OGFRL1, TBC1D25, SLC6A6, RHOT1, GNPAT, G6PD, TOR1AIP2, B4GALT2, OTUD4, LAMC2, RFC4, PIK3CA, BCL10, FADS3, UBE2D2, SNX7, PPP1R37, FAM241B, ALDH1B1, EXOSC8, NDUFA6, RP1, PTPRD, ADAM20, TRAM1, RPTOR, CEP152, PPP2R1B, RAD23A, UPRT, HSBP1L1, GSK3B, ZFAND3, WDFY1, ZNF548, SAMHD1
Column: 41467_2024_52507_MOESM4_ESM.xlsx-PRMT1KD_Dox_v_NoDox-Supplementary_Data_1b_-_Significant_Differentially_Expressed_Genes_PRMT1KD_dox_vs_nodox

Paper: PMC11413393
